Paper: PMC10628763
Source: Rummagene, which extracts columns of genes from supplementary tables. Genes are given as human symbols even where the study used another organism, and not in the table's order.

Column: DataSheet_2.xlsx-Table_S4-Table_S4_Proteins_with_altered_HLA-I_peptide_abundance_in_COVID-19_vs_Controls
Caption: Click here for additional data file
Genes (454): AACS, AAR2, ACOX3, ACSS2, ADAM17, ADAM9, ADNP, AFDN, AGO1, AGT, AHSA1, AIFM2, AKR1C1, ANK3, ANKRD11, ANKRD44, AP1G2, APC, APOA1, APOBEC3D, APOC2, APOC3, ARHGAP1, ARHGAP21, ARHGAP29, ARID2, ARL4C, ARL6IP1, ARMH3, ARPC5, ARRDC1, ASMTL, ATG16L2, ATP5F1C, ATP5PO, ATP6V0B, ATP6V0C, ATP6V1B1, BANK1, BAP1, BAZ1B, BBS1, BCL3, BCL6, BCLAF1, BICD2, BLOC1S6, BLVRB, BORCS7, BTBD7, BTNL9, BZW2, CACYBP, CALML5, CAMK1D, CAMTA1, CAPG, CASC3, CASP9, CASZ1, CBLB, CCDC14, CDC42EP3, CDIPT, CDK9, CFAP298, CFAP97, CFLAR, CHD1L, CHD9, CHMP5, CIB1, CIT, CLP1, CLPX, CNN2, CNNM4, CNOT4, CNPPD1, COL2A1, COLGALT1, COMT, COPS2, COPS6, CPEB2, CPNE1, CPNE3, CREB3L2, CRELD1, CRKL, CRP, CSTF2, CTNNAL1, CTNNBL1, CTSB, CTSZ, CUL1, CYP27A1, CYP7A1, DCN, DERL3, DGAT1, DGLUCY, DHX37, DHX58, DMAC1, DNAJB1, DNAJB2, DNAJB4, DNAJB5, DOCK11, DOLK, DPCD, DRC10, DRG2, DSC1, DUOXA1, DYNC1LI1, DYNC2I1, EFL1, EGF, EIF2AK4, ELP3, EMC8, EMD, EPB41, EPS15L1, ERAP2, ERCC3, EXOC4, EXOC6, EXOC6B, EXOSC3, F2, FBXO21, FBXO3, FBXO32, FCGRT, FGFR1, FIG4, FOS, FRAS1, FYN, G3BP2, GARNL3, GBP3, GCOM1, GID8, GIMAP4, GLTP, GOLGA4, GOT2, GPX2, GSTK1, GTF3C2, GUCY1A1, GYPA, H2AZ1, HBP1, HCFC1, HDAC5, HDGF, HECW1, HEXB, HIVEP1, HLTF, HM13, HMGN3, HMGXB3, HPGDS, HPX, HSD3B7, HSPA4, ICAM3, ICE2, IDH2, IER3IP1, IFIT1, IGBP1, IL32, IMPDH2, INTS15, INTS8, IQCK, IRAK4, IRF1, IRF2BP2, IRF7, ISOC2, IVNS1ABP, JUNB, KAT6B, KDR, KHSRP, KIT, KLF4, KLHL13, KLHL20, KPNA4, KRR1, L3MBTL2, LAS1L, LASP1, LEMD2, LGI4, LIMA1, LIME1, LIMK2, LRPAP1, LYL1, LYST, MAP2, MAP3K3, MAP3K7CL, MAP6, MAPK9, MERTK, MET, METTL13, MGST3, MIB1, MICU2, MIER1, MKRN1, MORC4, MRFAP1, MRNIP, MRPL43, MRPS12, MRPS5, MTHFD2, MTMR1, MTMR14, MVP, MYD88, MYL10, MYL12B, MYL9, NADK, NAIP, NDEL1, NDFIP1, NDST3, NEK6, NELFE, NKX2-1, NMT1, NOC3L, NPL, NTN4, NUDT16L1, NUP153, NXF2B, OGA, OLFML2B, OR2H2, ORC3, OSGEP, PABPC1, PALM3, PALMD, PBDC1, PBXIP1, PCDH1, PDCD4, PDE5A, PDPK1, PEX5, PGM3, PGP, PHC2, PHPT1, PIBF1, PICALM, PIGT, PIK3C3, PIK3CG, PIK3IP1, PIP, PJA2, PKHD1L1, PKP4, PLRG1, PNKP, POLR3C, PPAN-P2RY11, PPIA, PPP1CB, PPP1R15A, PPP1R21, PPP2R2B, PPP2R5A, PRDX1, PRKAA1, PRKAR2A, PRKD1, PRPF31, PRPSAP1, PRR11, PRR12, PSAT1, PSMB1, PSMC3, PSMD12, PSMG1, PTDSS1, PTGER3, PTGR1, PTPN11, PTTG1IP, PUM2, PXDN, RAB14, RABAC1, RAD51C, RANBP9, RANGAP1, RARRES2, RARS1, RASSF1, REEP3, REPS1, RESF1, RET, RGS18, RGS19, RIOX1, RIT1, RMND5A, RNF187, RNPC3, ROBO3, RPA2, RPL11, RPL34, RPS10-NUDT3, RPS15, RPS16, RPS5, RPS6KA2, RTL5, RTL6, RTL8C, RTRAF, S100A7, SAA1, SAA2, SAA2-SAA4, SAR1A, SARAF, SARDH, SBDS, SC5D, SCP2, SCRIB, SDR16C5, SEC61A1, SECISBP2L, SEH1L, SENP7, SETD1B, SETD3, SF3A1, SF3A3, SIPA1L2, SIPA1L3, SLAMF7, SLC12A6, SLC25A4, SLC40A1, SLC4A1AP, SMARCA1, SMARCC2, SMC6, SMN1, SMPX, SNAPC4, SP140L, SPCS2, SPG7, SPRTN, SRBD1, SRP9, SRPX, SRSF6, SS18, STARD8, STAT5A, STATH, STK17B, STK33, STK38L, STRN3, STT3B, SUCO, SUGP1, SUGT1, SUPT5H, SWAP70, SYNPO, TADA1, TBCD, TCF12, TIA1, TIMP1, TIMP2, TMEM120A, TMEM127, TMEM140, TMTC1, TNFAIP2, TOMM70, TP53INP1, TPGS2, TRAF1, TRAM1, TRAPPC11, TRAPPC2, TSTD2, TTC21B, TTC8, UBA2, UBAC2, UBC, UBD, UBE2I, UFL1, UQCR10, URB1, URGCP, USP14, USP31, UTP4, VAC14, VPS13A, VPS45, VRK3, VTN, WASHC1, WASL, WBP2, WDR54, WDR70, WWP1, WWTR1, ZBTB21, ZC3H6, ZFHX3, ZFP36, ZFPM1, ZGPAT, ZNF148, ZSWIM7, ZYX

Column: DataSheet_2.xlsx-Table_S8-Table_S8_Differentially_expressed_proteins_in_lethal_COVID-19_lung_vs_controls
Caption: Click here for additional data file
Genes (1407): A1BG, A2M, AACS, ABCB10, ABCB6, ABCC12, ABCD3, ABCF1, ABCF3, ABHD12, ABHD17C, ABHD5, ABL2, ACAT2, ACBD3, ACIN1, ACLY, ACOX1, ACP1, ACSF3, ACTC1, ACTN3, ACTR3B, ACTR5, ADAMTS1, ADAR, ADCY5, ADD3, ADH6, ADISSP, ADSL, AFF3, AFF4, AFM, AFP, AGT, AHCY, AHSG, AHSP, AK4, AKAP12, AKAP17A, AKAP8, AKR1C2, AKT1, AKT2, ALAD, ALB, ALDOA, ALDOB, ALG3, ALKBH5, ALS2, AMBP, ANGEL2, ANK1, ANK2, ANK3, ANKRD49, ANO8, ANTXR1, ANXA3, AP3S1, APEH, APOA1, APOB, APOC1, APOC4, APOD, APOE, APOF, APOL1, APOM, APPL2, ARF4, ARFGEF1, ARFIP1, ARG1, ARGLU1, ARHGAP12, ARHGAP30, ARHGAP9, ARHGEF10L, ARHGEF11, ARHGEF7, ARL1, ARL14EP, ARPIN-AP3S2, ASNSD1, ASPN, ASTN2, ATAD1, ATAD2, ATAD3B, ATG12, ATG13, ATP1A2, ATP1B2, ATP5IF1, ATP5PO, ATP6AP2, ATP6V0A2, ATP6V1A, ATP6V1F, ATR, ATRX, B3GNT2, B3GNT8, B3GNT9, B4GALT5, BAHCC1, BASP1, BAZ1B, BBS1, BCAT1, BCLAF1, BDH2, BHMT, BIVM-ERCC5, BLNK, BLOC1S5, BLTP1, BLTP2, BLVRA, BLVRB, BOK, BOLA1, BPGM, BRIX1, BRK1, BRMS1L, BRSK2, BTF3, BTK, C12orf75, C1QA, C1RL, C1orf21, C2, C2CD2, C3, C4BPA, C4BPB, C5, C8G, C9orf40, CA1, CA2, CALD1, CAMK1D, CAMK2D, CAMK2G, CAMLG, CAMSAP1, CAP2, CAPN15, CARD11, CARD9, CARHSP1, CARM1, CARS2, CASK, CASP8, CAT, CAVIN3, CCAR1, CCAR2, CCDC102A, CCDC134, CCDC175, CCDC18, CCDC27, CCDC7, CCDC8, CCDC93, CCDC9B, CCL2, CCNL1, CCT5, CCT6A, CCT7, CD274, CD36, CD68, CD8A, CDC16, CDC42, CDC42BPG, CDC5L, CDK5RAP3, CDKN2AIP, CEACAM1, CEMIP2, CEP104, CEP164, CEP44, CEPT1, CERT1, CETN2, CETN3, CFAP20, CFAP410, CFB, CFH, CFHR3, CFI, CFP, CHAC2, CHAMP1, CHD2, CHD4, CHD9, CHEK2, CHMP1A, CHMP1B, CHMP2B, CHMP3, CHN2, CHSY1, CHSY3, CHURC1, CIRBP, CKB, CKMT2, CLASP2, CLCN5, CLDN1, CLDN7, CLEC5A, CLIC6, CLMP, CLN8, CLPP, CLTB, CLYBL, CMKLR1, CMTM3, CNDP1, CNIH4, CNOT11, CNOT2, CNOT8, CNTNAP4, COA7, COG2, COL14A1, COL16A1, COL4A1, COL4A3, COLEC11, COLEC12, COLGALT2, COMMD6, COMMD8, COPB2, COPG1, COPS4, COPS8, CORO2B, COX15, COXFA4, CP, CPN1, CPN2, CPNE1, CPS1, CPSF2, CPSF6, CPSF7, CRACDL, CRADD, CRELD1, CRIP2, CRK, CRP, CRYM, CSDE1, CSK, CSNK1G2, CSTF3, CTCF, CTDP1, CTH, CTNNBL1, CTSL, CTTN, CUL1, CUL2, CUL9, CUTA, CWC27, CXXC1, CYB5R1, CYP1B1, DAPK3, DAXX, DBI, DBN1, DCAF5, DCAF8, DCLK1, DCUN1D1, DCUN1D3, DCUN1D5, DDA1, DDI2, DDRGK1, DDX1, DDX18, DDX46, DDX55, DDX56, DDX59, DEF6, DENND1C, DENND2D, DERA, DGKQ, DHPS, DHTKD1, DHX34, DHX9, DIAPH2, DIDO1, DIS3L, DKC1, DLG1, DLG2, DMTN, DNAAF9, DNAH11, DNAH12, DNAH3, DNAH6, DNAJC2, DNAJC25-GNG10, DNAL1, DNASE1, DNMT3A, DOCK1, DOCK8, DOHH, DOK1, DOP1A, DPH2, DPT, DPYSL3, DTD2, DTX2, DUOX2, DUS1L, DUSP22, DVL2, DVL3, EAPP, EDEM2, EDNRA, EEF1A2, EFEMP2, EGLN1, EHBP1L1, EHMT1, EIF2AK2, EIF2D, EIF3K, EIF4EBP1, EIF5A, ELAC1, ELMOD2, ELN, ELP3, EMC6, EMD, ENAH, ENPP2, ENSA, ENTPD1, ENTR1, ENY2, EPB41, EPB41L1, EPB42, EPHA8, EPHB3, EPHX2, EPOP, ERC1, ERCC3, ERH, ERI1, ERO1B, ESYT1, ESYT2, ETNK1, EWSR1, EXD2, EXOC5, EXOC8, EXOSC9, EYA3, F10, F13B, F2, F5, F7, FABP1, FAM171A1, FAM186B, FAM20A, FAM76A, FARP1, FBH1, FBL, FBLN2, FBXO28, FBXO38, FBXO44, FBXO7, FCGR2B, FCN3, FDPS, FDXR, FEZF2, FFAR4, FGA, FGB, FGF2, FGFR1, FGG, FGL1, FHL2, FICD, FIP1L1, FITM2, FKBP14, FKBP1A, FKBP8, FKBP9, FLNC, FLOT1, FLOT2, FMC1-LUC7L2, FMO3, FMR1, FN1, FNDC3A, FOLR2, FOXK2, FOXO3, FRMD4B, FSIP2, FTSJ3, FUBP3, FUNDC2, FXR1, FXYD1, FZD7, G3BP2, G6PD, GABARAPL1, GABARAPL2, GALC, GALNS, GALNT10, GANC, GAPDH, GAR1, GASK1B, GATAD1, GATAD2B, GBA2, GC, GCLC, GCLM, GDPD3, GFER, GFPT2, GGACT, GIGYF2, GIMAP2, GIMAP4, GIT1, GLE1, GLIPR1, GLRX, GLRX3, GMDS, GMPR, GNA13, GNAO1, GNAS, GNPAT, GNPTG, GOLGA1, GOLGA2, GOLGB1, GOLPH3L, GOPC, GP1BA, GP1BB, GP5, GP9, GPAT3, GPATCH8, GPKOW, GPLD1, GPN3, GPT, GREB1L, GRIP2, GRIPAP1, GSDMA, GSN, GSS, GSTA3, GSTM5, GSTO1, GTF2A2, GTF2E1, GUCY1A1, GUCY1B1, GYPC, HACD4, HAGH, HAX1, HBA2, HBB, HBD, HBE1, HBG1, HBG2, HBM, HBZ, HDAC1, HDGFL2, HDGFL3, HEBP1, HERC2, HGFAC, HIGD1B, HLA-C, HLA-DMA, HLA-DQB1, HLA-DRB4, HLTF, HMBS, HMCES, HMGA1, HMGCR, HMGN1, HMGN3, HMOX1, HNRNPA0, HNRNPA1L2, HNRNPA2B1, HNRNPA3, HNRNPC, HNRNPDL, HNRNPF, HNRNPH2, HNRNPH3, HNRNPLL, HNRNPM, HNRNPR, HNRNPU, HNRNPUL1, HNRNPUL2, HPGDS, HPR, HPRT1, HPS5, HPX, HRC, HS1BP3, HSD11B1, HSDL2, HSPA14, HTATSF1, IDH2, IDH3G, IFI16, IFI35, IFITM1, IFITM2, IFT46, IGF2BP1, IGFALS, IGFBP5, IGHMBP2, IGLL1, IK, IKBKG, IL13RA1, IL1R1, IL3RA, IMMT, IMPDH1, INTS15, INTS3, IPO5, IQGAP2, IRAG1, IRF2, IRF2BP1, ISG15, ISY1-RAB43, ITGA2B, ITGA7, ITGB4, ITIH1, ITIH2, ITIH3, ITIH4, ITLN1, IVD, JAK1, JPH2, KALRN, KATNB1, KCNK17, KDELR1, KDELR2, KDM3A, KDM4C, KEL, KHDRBS1, KHDRBS3, KHK, KIF1B, KLHDC4, KNG1, KNTC1, KRAS, KRI1, KRT15, LAPTM5, LARP1B, LARP7, LBP, LCAT, LCMT1, LCOR, LDAF1, LENG8, LFNG, LGALS1, LGALS3, LIMA1, LIMK1, LIN7C, LIPG, LIX1L, LLPH, LMAN1, LMOD1, LPXN, LRG1, LRRC15, LRRC20, LRRC32, LRRIQ1, LRTM3, LRWD1, LSP1, LTBP2, LUC7L2, LUC7L3, LUZP1, LY75-CD302, LYRM9, LYST, LZTFL1, MAD1L1, MAEA, MAGOHB, MALT1, MAP2, MAP3K5, MAP4K4, MAPK11, MAPK9, MARF1, MARK2, MARS2, MASP1, MASTL, MATCAP1, MATR3, MAX, MBD3, MBLAC2, MBNL1, MCAT, MCFD2, MCMBP, MCOLN1, MDH1B, MDN1, MED8, MEOX2, MFAP1, MGAT4A, MGLL, MIA2, MIA3, MICAL1, MICAL3, MICALL2, MICU3, MID1, MIDEAS, MIF, MINDY3, MINK1, MINPP1, MKLN1, MKNK1, MKRN1, MOCS2, MOCS3, MORF4L2, MORN3, MPC1, MPHOSPH6, MPHOSPH8, MPP1, MRE11, MRPL52, MRPS14, MRPS18C, MRPS33, MRS2, MSANTD2, MSI2, MT-CYB, MTHFD2, MTIF2, MTX3, MUC5B, MVD, MYEF2, MYL4, MYO1D, MYO9A, MZT2B, N4BP2, NAA25, NAA80, NADK2, NANP, NAPRT, NAV1, NAV2, NBN, NCALD, NCAM1, NCCRP1, NCEH1, NCK1, NCOA2, NCOA5, NDST1, NDUFA10, NDUFAF7, NEDD9, NEK6, NEXMIF, NFKB1, NFKB2, NFRKB, NIBAN1, NKAP, NKIRAS2, NKRF, NKTR, NME1, NMNAT1, NOL3, NONO, NOP10, NOP56, NOP58, NOSIP, NOSTRIN, NPL, NPM1, NRBF2, NRF1, NRK, NSF, NSMCE3, NSMCE4A, NT5C3A, NTNG1, NUB1, NUCLEOLIN, NUDT3, NUP133, NUP88, NUTF2, NVL, NYNRIN, OAF, OBSCN, OBSL1, OFD1, OGFRL1, OLFML3, ORAI1, ORC2, ORM1, OSBP2, OSBPL8, OSCAR, OSGEPL1, OTC, P4HA1, PABPC1L, PABPN1, PAICS, PAIP2, PALMD, PAN2, PARM1, PARN, PAWR, PBXIP1, PCDH17, PCDHB7, PCMT1, PCSK9, PCYT1B, PDCD4, PDE1C, PDE2A, PDE3A, PDE4B, PDE4D, PDGFRB, PDHA1, PDLIM4, PDPR, PDXDC1, PDZD11, PEDS1, PELP1, PEX16, PFAS, PFN2, PGAM5, PGGT1B, PGLYRP2, PGS1, PHF14, PHF5A, PHF8, PHLDB1, PHRF1, PI16, PIAS1, PIEZO1, PIGU, PIGW, PIP4K2C, PITPNC1, PIWIL2, PJA2, PKLR, PKP2, PLA1A, PLA2G7, PLCZ1, PLEC, PLEKHA1, PLEKHA2, PLEKHA6, PLEKHF1, PLEKHG3, PLG, PLN, PLPP2, PLS3, PLTP, PMM1, PNKP, PNMA2, PNN, PNP, PODN, POLK, POLR1B, POLR2C, POLR2H, POM121, PON1, POP4, POSTN, POTEE, PPCDC, PPFIA2, PPHLN1, PPIG, PPIL4, PPP1R10, PPP1R12A, PPP1R12B, PPP1R12C, PPP1R14A, PPP1R14B, PPP1R9B, PPP2CB, PPP2R5D, PPP4R3A, PRDX2, PRDX6, PREX1, PRKAA1, PRKACB, PRKCA, PRKCB, PRKD1, PRKG1, PROS1, PROZ, PRP4K, PRPF40A, PRPF6, PRPS1, PRPS2, PRPSAP1, PRPSAP2, PRR16, PSMA1, PSMA2, PSMA3, PSMA5, PSMA6, PSMB2, PSMB3, PSMB4, PSMF1, PSMG1, PSMG2, PSMG3, PSMG4, PSPC1, PTBP2, PTDSS1, PTEN, PTGES, PTGES3, PTGFRN, PTK2, PTK7, PTPN9, PTPRB, PTPRF, PTPRZ1, PTX3, PURB, PVR, PYHIN1, QPRT, QTMAN, QTRT2, RAB11FIP2, RAB13, RAB27A, RAB29, RAB30, RAB39A, RAB3A, RAB3GAP1, RAB4A, RAB5C, RABEP2, RABEPK, RABGGTA, RABGGTB, RABL2A, RAC1, RAC2, RAD21, RAD50, RAE1, RAI14, RALY, RAN, RANBP2, RANGRF, RARRES2, RARS2, RASAL3, RASSF8, RBBP4, RBM10, RBM14, RBM15, RBM22, RBM25, RBM27, RBM33, RBM39, RBM7, RBM8A, RBMX2, RBP1, RBP5, RBPJL, RBSN, RDH13, REEP3, RELA, RELL1, REM1, RERE, RETREG1, REV1, RFESD, RFTN1, RGS20, RHAG, RHBDD2, RHCE, RHEB, RHOT2, RIDA, RIMOC1, RIPK1, RMDN2, RMP64, RNASE4, RNASEL, RNF123, RNF14, RNF185, RNF41, ROBO4, ROS1, RPA1, RPE, RPF2, RPIA, RPLP1, RPP38, RPP40, RPS12, RPSA, RRP1, RRP8, RSRC2, RTCB, RTF2, RTN4, RTRAF, RUFY1, RWDD2B, RYBP, RYR3, S100A13, SAA1, SAA2, SACK1H, SACS, SAE1, SAMD9L, SAMHD1, SAP18, SART3, SBF2, SC5D, SCAF1, SCAF11, SCAF4, SCAF8, SCAMP5, SCARA3, SCGB3A1, SCN2A, SCN4B, SCRN1, SCUBE3, SDAD1, SDC1, SDC2, SDCBP, SDK2, SDR39U1, SEC13, SEH1L, SELENOH, SELENOI, SELENOW, SERAC1, SERPINA1, SERPINA10, SERPINA3, SERPINA5, SERPINA6, SERPINA7, SERPINE1, SERPINF2, SERPING1, SET, SF3A1, SF3A2, SF3B3, SFPQ, SFRP2, SFRP4, SGTA, SH2D1A, SH3BP4, SH3BP5L, SH3PXD2A, SHBG, SHF, SHFL, SIRT3, SKIC3, SKIC8, SKOR1, SLC12A7, SLC14A1, SLC16A10, SLC18A2, SLC25A32, SLC29A1, SLC2A1, SLC2A8, SLC30A1, SLC39A8, SLC41A3, SLC43A1, SLC4A1, SLC4A7, SLC5A3, SLC9A7, SLC9A9, SLCO3A1, SLMAP, SLTM, SMAD2, SMAD3, SMAP2, SMARCA1, SMARCA5, SMARCAL1, SMARCC1, SMARCC2, SMARCE1, SMC1A, SMC3, SMC5, SMIM1, SMIM12, SMPD4, SMYD4, SNAPC4, SNCA, SNCB, SNCG, SNRNP70, SNRPA, SNRPB2, SNRPC, SNRPD2, SNRPD3, SNRPG, SNRPN, SNU13, SNUPN, SNW1, SNX14, SNX16, SNX17, SNX18, SNX3, SNX4, SNX7, SNX9, SP3, SPA17, SPP1, SPTBN4, SQLE, SRFBP1, SRRM1, SRRM2, SRRT, SRSF10, SRSF2, SRSF3, SRSF4, SRSF5, SRSF6, SRXN1, SSBP2, SSBP3, STAG2, STARD9, STAT2, STAT3, STIP1, STK17B, STK38, STOM, STS, STX18, STXBP2, STXBP5L, SUCLA2, SUCLG1, SUMF2, SURF6, SVIL, SYK, SYNJ2, SYNPO2, SYNRG, TAF15, TAF5L, TAF6, TAF6L, TALDO1, TAMM41, TANGO2, TARDBP, TATDN3, TAX1BP1, TBC1D10B, TBC1D22B, TBC1D9B, TBL1XR1, TBPL2, TC2N, TCERG1, TCF25, TCIRG1, TCN2, TCOF1, TCP1, TEK, TERF2, TERF2IP, TF, TFB1M, TFRC, TG, THBS1, THG1L, THRAP3, THSD4, THUMPD3, THY1, TIAM2, TIE1, TIPE2, TJAP1, TLK2, TM7SF2, TMBIM1, TMEM126B, TMEM147, TMEM201, TMEM231, TMEM234, TMEM247, TMEM256, TMEM35A, TMEM38B, TMEM62, TMEM68, TMPPE, TMPRSS13, TMX2, TNRC6B, TOE1, TOM1L1, TOMM40, TOR1AIP1, TOR2A, TP53RK, TPM4, TPP2, TPPP3, TRA2B, TRADD, TRAF7, TREM2, TREML1, TRIM22, TRIM25, TRIM28, TRIM3, TRIM38, TRIM56, TRIP11, TRMT61A, TRNAU1AP, TSFM, TSLIG3B, TSPAN6, TSR3, TTC13, TTC28, TTC33, TTC8, TTL, TTLL4, TTPAL, TTR, TUBA4B, TUBB2B, TUBB4A, TUBB6, TULP3, TXNRD1, U2AF1, U2SURP, UBAC1, UBE2J2, UBE2K, UBE2L3, UBE2O, UBE2Q1, UBE2Q2, UBE3B, UBR7, UBTF, UCHL3, UFL1, UGT1A4, UHRF2, UNC119, URI1, UROD, UROS, USP14, USP15, USP22, USP3, USP34, UTP3, UXS1, UXT, VAMP2, VAV1, VAV2, VEZT, VLDLR, VMP1, VPS29, VPS36, VPS37A, VPS4B, VPS53, VSTM1, VTN, VWF, WARS2, WBP2, WDFY1, WDFY2, WDR18, WDR24, WDR37, WDR4, WDR70, WDR77, WTAP, XPO7, XRN2, YARS1, YIPF5, YLPM1, YOD1, YTHDC1, YY1, ZAP70, ZBED1, ZBTB47, ZC3H11A, ZC3H18, ZC3H4, ZC3H7B, ZC3HAV1L, ZCCHC17, ZFP36L1, ZFP36L2, ZFP42, ZFTRAF1, ZFYVE19, ZFYVE21, ZFYVE26, ZMAT2, ZMYM2, ZMYM4, ZMYND10, ZMYND8, ZNF326, ZNF428, ZNF486, ZNF512, ZNF577, ZNF618, ZSCAN18
